Paper: PMC10450651
Source: Rummagene, which extracts columns of genes from supplementary tables. Genes are given as human symbols even where the study used another organism, and not in the table's order.

Column: pnas.2302738120.sapp.pdf-4-Unnamed_0
Genes (5): MT-CO2, MT-ATP6, COX17, MT-CO1, SDHA
